Paper: PMC10996274
Gene lists read by software from the paper's tables and supplementary files (Rummagene). Names were converted to human gene symbols, whatever the organism studied; row order is not kept.

Column: 12951_2024_2401_MOESM1_ESM.docx-2-Name
Genes (6): ANGPT2 S1PR1 GAPDH EGF ANGPT1 VEGFA
